Paper: PMC4490108
Gene lists read by software from the paper's tables and supplementary files (Rummagene). Names were converted to human gene symbols, whatever the organism studied; row order is not kept.

Column: v1.xml-Table_5-Biomarker_pg_ml
Genes (11): TNFRSF11B, IL17A, MMP9, MMP8, CCL2, TNFSF11, CRP, VEGFA, IL18, IL10, IL6
